Gene lists read by software from the paper's tables and supplementary files (Rummagene). Names were converted to human gene symbols, whatever the organism studied; row order is not kept.

Genes (15): RASSF1, CDKN2A, NFKB1, HTATIP2, BRCA1, PIK3R1, PRDM16, PTX3, CCND1, TAP2, APC, BNIP3, SOCS1, PTEN, ITGAV
Column: oncotarget-08-679.nxml--Gene
Caption: (95% CI) of each gene in the diagnosis of ESCC is listed in Table **4**  Diagnostic values of selected genes for esophageal cancer using different modelsCasesAPCBNIP3BRCA1CCND1CDKN2AHTATIP2ITGAVNFKB1PIK3R1PRDM16PTENPTX3RASSF1SOCS1TAP2

Genes (16): ITGAV, BRCA1, TAP2, PIK3R1, SOCS1, PRDM16, APC, PTEN, NFKB1, PTX3, CDH1, BNIP3, CCND1, RASSF1, HTATIP2, CDKN2A
Column: oncotarget-08-679-s002.docx-0-Genes
Caption: APC, BRCA1, CCND1, CDH1, CDKN2A, BNIP3, HTATIP2, PRDM16, PTEN, PTX3 and SOCS1 for validation (**Supplementary Figure S2**)

Paper: PMC5352188
